Paper: PMC11048607
Source: Rummagene, which extracts columns of genes from supplementary tables. Genes are given as human symbols even where the study used another organism, and not in the table's order.

Column: cancers-16-01480.nxml-Table_1-Unnamed_0
Genes (17): BCR BMP8A CD14 CHEK1 COL1A2 COL3A1 COL5A2 FN1 GAS1 INHBA JAG1 NTRK1 SFRP2 SFRP4 SOX17 THBS4 WNT2B

Column: cancers-16-01480.nxml-Table_2-Unnamed_0
Genes (18): BCR CD14 CD84 COL3A1 CXCL14 ENG FCGR2A FN1 HLA-DRA ICOS IFNL1 IRF5 MSR1 NRP1 SH2D1A SIGIRR SYK THY1
